Paper: PMC3227642
Source: Rummagene, which extracts columns of genes from supplementary tables. Genes are given as human symbols even where the study used another organism, and not in the table's order.

Column: pone.0028211.s004.xlsx-Sheet1-Gene
Caption: 155 essential ORFs, of which only 19 have been previously established as Hsp90 interactors (**Table S4**)  Essential heterozygous data set ORFs. Heterozygous deletion strains with single copies of essential genes occurring in data sets of any of the three temperature screens (total of 155 ORFs) are shown. Grey coloration indicates the 19 essential ORFs previously annotated in BioGRID as known Hsp90 (HSP82 and/or HSC82) interactors. Green coloration indicates the 136 ORFs representing novel essential Hsp90 interactors.(XLSX)  Click here for additional data file
Genes (23): NOP9, CIAO3, TRMT112, DPM1, NOP56, NUP85, RRP9, DNTTIP2, GTPBP4, RSL24D1, CDS1, RPL28, NSMCE3, AQP9, EEF1A1, UTP15, TAF5, TAF12, TAF10, RPLP0, PMPCA, NOP2, RPL5
